Paper: PMC12131466
Gene lists read by software from the paper's tables and supplementary files (Rummagene). Names were converted to human gene symbols, whatever the organism studied; row order is not kept.

Column: 12864_2025_11749_MOESM1_ESM.pdf-2-CD34
Genes (6): ADAM17, CD300LG, CD34, EMCN, MADCAM1, PODXL

Column: 12864_2025_11749_MOESM1_ESM.pdf-2-50
Genes (8): ADAM17, CD300LG, CD34, EMCN, MADCAM1, PODXL, SELP, SELPLG

Column: 12864_2025_11749_MOESM1_ESM.pdf-3-Unnamed_0
Genes (18): ANTXR2, BSG, CYFIP1, ELF1, EPHB6, FAR2, ITGAV, ITGB1, KIF5B, MCAM, NET1, PIKFYVE, PLXNA1, RHOH, SEMA7A, SGCE, THSD7B, TRIO

Column: 12864_2025_11749_MOESM1_ESM.pdf-3-Unnamed_2
Genes (20): ATRN, BSG, CCR7, CNTN1, CX3CR1, CXCR4, CYFIP1, CYFIP2, ITGA6, ITGAV, ITGB1, ITGB2, JAM3, MADCAM1, NOTCH1, PCDH12, PLXNC1, RAC2, SEMA4B, UNC5B

Column: 12864_2025_11749_MOESM1_ESM.pdf-5-Unnamed_0
Genes (52): ABCB11, ADAMTS7, ANXA2, APP, B2M, BMPR2, BTN1A1, C1QBP, CD83, CD8A, CD99L2, CIITA, CLIC4, CLSTN1, CTNND1, CTSB, CTSZ, DCBLD2, FCER1G, GLRA1, GOT2, HMMR, HSP90AA1, HSP90AB1, HSPA8, HSPD1, IL15RA, ITGB1, ITGB2, JAM3, KCNH1, LBP, LRP8, LRRC8A, LYPLA1, MFGE8, NR5A1, NRROS, PDGFB, PECAM1, PRNP, S1PR1, SCNN1B, SULF2, TGFB1, TIMP2, TLR2, TNFRSF10B, TNFRSF1A, TSPAN32, VSIR, VTCN1

Column: 12864_2025_11749_MOESM1_ESM.pdf-5-Unnamed_2
Genes (38): ADAMTS7, ANXA2, ANXA4, ANXA5, APP, BTN1A1, CD44, CKAP4, CLU, CTSB, CXCR4, EPHB6, FAS, FLT3, GOT2, HMMR, HSP90AA1, HSP90AB1, IL2RG, ITGB1, JAM3, KIT, LBP, LRRC8A, LYPLA1, MFGE8, MSN, NRROS, NTSR1, P2RX7, PECAM1, PRNP, S100A10, SCUBE1, SLC9A1, TIMP2, TLR2, TNFRSF1A

Column: 12864_2025_11749_MOESM1_ESM.pdf-6-B_cell_activation
Genes (8): HRAS, ITPR1, JUN, NFKB1, NFKB2, NFKBIA, PIK3CG, PRKCD

Column: 12864_2025_11749_MOESM1_ESM.pdf-6-Unnamed_1
Genes (6): CD79B, CHUK, GRAPL, NFKBIA, PIK3CG, VAV3

Column: 12864_2025_11749_MOESM1_ESM.pdf-6-Unnamed_3
Genes (19): BTK, CHUK, HRAS, JUN, LYN, MAPK3, MAPK8, MAPK9, NFATC2, NFATC3, NFKB2, PIK3CD, PIK3CG, PLCG2, PPP3CA, PRKCD, PTPRC, RAC1, SOS2
